Paper: PMC6951067
Source: Rummagene, which extracts columns of genes from supplementary tables. Genes are given as human symbols even where the study used another organism, and not in the table's order.

Column: JAH3-8-e012919.nxml--Target
Caption: detected with a CFX96 detector (Bio‐Rad, Hercules, CA). All reactions were performed in triplicate. **Table**  Primer Sequences for qPCRATF2EGR1HIF1αmTORMYCNFATC1NRF2PGC1αSTAT3SIRT3Sp1MICU1β‐Actin
Genes (7): ATF2 EGR1 MICU1 MYC NFATC1 SIRT3 STAT3
